Paper: PMC6849808
Source: Rummagene, which extracts columns of genes from supplementary tables. Genes are given as human symbols even where the study used another organism, and not in the table's order.

Column: PCMR-32-564-s001.docx-1-Gene_Symbol
Caption: of the 59 patients and their tumor characteristics are summarized in Supporting Information Table **S1**  Click here for additional data file
Genes (352): ABCF1, ABHD16A, ABT1, ACOT13, ADTRP, AGER, AGPAT1, AIF1, ALDH5A1, ANKS1A, APOM, ARMH2, ATAT1, ATF6B, ATP6V1G2, ATXN1, B3GALT4, BAG6, BAK1, BLOC1S5, BLTP3A, BMP6, BPHL, BRD2, BTN1A1, BTN2A1, BTN2A2, BTN3A1, BTN3A2, BTN3A3, BTNL2, C2, C4A, C4B, C4B_2, C6orf136, C6orf15, C6orf47, C6orf52, C6orf62, CAGE1, CAP2, CARMIL1, CCHCR1, CD83, CDK6, CDKAL1, CDSN, CDYL, CEP170, CFB, CLIC1, COL11A2, CSNK2B, CUTA, CYP21A2, DAXX, DCDC2, DDAH2, DDR1, DDX39B, DEK, DHX16, DSP, DTNBP1, DUSP22, DXO, E2F3, ECI2, EDN1, EEF1E1, EGFL8, EHMT2, ELOVL2, ERVFRD-1, ETV1, EXOC2, F13A1, FAM217A, FAM50B, FAM8A1, FARS2, FKBPL, FLOT1, FOXC1, FOXF2, FOXQ1, GABBR1, GCM2, GCNT2, GFOD1, GMDS, GMNN, GMPR, GNL1, GPANK1, GPLD1, GPSM3, GPX5, GPX6, GTF2H4, H1-3, H1-4, H1-6, H2AC6, H2AC7, H2AC8, H2BC5, H2BC9, H3C4, H3C6, H3C7, H3C8, H4C4, H4C5, H4C6, H4C7, H4C8, HDGFL1, HFE, HIVEP1, HLA-A, HLA-B, HLA-C, HLA-DMA, HLA-DMB, HLA-DOA, HLA-DOB, HLA-DPA1, HLA-DPB1, HLA-DQA1, HLA-DQA2, HLA-DQB1, HLA-DQB2, HLA-DRA, HLA-DRB1, HLA-DRB5, HLA-E, HLA-F, HLA-G, HMGA1, HMGN4, HSD17B8, HSPA1A, HSPA1B, HSPA1L, HUS1B, ID4, IER3, ILRUN, IP6K3, IRF2BP2, IRF4, ITPR3, JARID2, KDM1B, KIAA0319, KIF13A, KIFC1, LEMD2, LSM2, LST1, LTA, LTB, LY6G5B, LY6G5C, LY6G6C, LY6G6D, LY6G6F, LY86, LYRM4, MAK, MAS1L, MBOAT1, MCCD1, MCUR1, MDC1, MICA, MICB, MLN, MOG, MPIG6B, MRPS18B, MRS2, MSC, MSH5, MUC21, MUC22, MUCL3, MYLIP, MYLK4, NCR3, NEDD9, NELFE, NEU1, NFKBIL1, NHLRC1, NKAPL, NOL7, NOTCH4, NQO2, NRM, NRN1, NRSN1, NUDT3, NUP153, OR10C1, OR11A1, OR12D2, OR12D3, OR14J1, OR2B2, OR2B3, OR2B6, OR2H1, OR2H2, OR2J2, OR2J3, OR2W1, OR5V1, PAK1IP1, PBX2, PFDN6, PGBD1, PHACTR1, PHF1, POLR1H, POM121L2, POU5F1, PPP1R10, PPP1R11, PPP1R18, PPP1R3G, PPT2, PRL, PRP4K, PRR3, PRRC2A, PRRT1, PRSS16, PSMB8, PSMB9, PSMG4, PSORS1C1, PSORS1C2, PXDC1, RANBP9, RBM24, RGL2, RING1, RIOK1, RIPK1, RIPOR2, RNF144B, RNF182, RNF39, RNF5, RPP21, RPP40, RPS10, RPS10-NUDT3, RPS18, RREB1, RXRB, SAPCD1, SCAND3, SCGN, SCUBE3, SDCCAG8, SERPINB1, SERPINB6, SERPINB9, SFTA2, SIRT5, SKIC2, SLC17A1, SLC17A2, SLC17A3, SLC17A4, SLC22A23, SLC35B3, SLC39A7, SLC44A4, SMAD4, SMIM13, SMIM29, SNRNP48, SNRPC, SOX4, SPDEF, SSR1, STMND1, SYCP2L, SYNGAP1, TAF11, TAP1, TAP2, TAPBP, TARBP1, TBC1D7, TCF19, TCP11, TDP2, TFAP2A, TMEM14B, TMEM14C, TMEM170B, TNF, TNXB, TPMT, TRIM10, TRIM15, TRIM26, TRIM27, TRIM31, TRIM38, TRIM39, TRIM39-RPP21, TRIM40, TSBP1, TUBB, TUBB2A, TUBB2B, TXNDC5, UBD, UGT2B17, UQCC2, VARS1, VARS2, VPS52, VWA7, WDR46, WHR1, WRNIP1, ZBTB12, ZBTB22, ZBTB9, ZFP57, ZKSCAN3, ZKSCAN4, ZKSCAN8, ZNF165, ZNF184, ZNF311, ZNF322, ZNF391, ZSCAN12, ZSCAN16, ZSCAN23, ZSCAN26, ZSCAN31, ZSCAN9

Column: PCMR-32-564-s001.docx-2-Gene_Symbol
Caption: of the 59 patients and their tumor characteristics are summarized in Supporting Information Table **S1**  Click here for additional data file
Genes (12): ASNS, BAGE, BAGE3, BAGE4, BAGE5, GPRIN2, RET, TDRP, TPTE, USP17L3, USP17L8, ZNF705B

Column: PCMR-32-564-s001.docx-3-AGPAT6
Caption: of the 59 patients and their tumor characteristics are summarized in Supporting Information Table **S1**  Click here for additional data file
Genes (5): BORCS6, BORCS7, CFAP119, CFAP161, TMEM266

Column: PCMR-32-564-s001.docx-3-C17orf85
Caption: of the 59 patients and their tumor characteristics are summarized in Supporting Information Table **S1**  Click here for additional data file
Genes (7): ABHD18, CCDC190, CFAP157, CFAP206, CFAP77, CIMAP2, TRMO

Column: PCMR-32-564-s001.docx-3-CCDC101
Caption: of the 59 patients and their tumor characteristics are summarized in Supporting Information Table **S1**  Click here for additional data file
Genes (7): BBOF1, CFAP100, CFAP73, CRAMP1, FAM234A, PUM3, TMEM94

Column: PCMR-32-564-s001.docx-3-LOC80078
Caption: of the 59 patients and their tumor characteristics are summarized in Supporting Information Table **S1**  Click here for additional data file
Genes (9): BORCS5, BORCS8, DRC3, NUP58, PLPPR1, PLPPR2, PLPPR3, PLPPR4, PLPPR5

Column: PCMR-32-564-s001.docx-3-PPAP2A
Caption: of the 59 patients and their tumor characteristics are summarized in Supporting Information Table **S1**  Click here for additional data file
Genes (9): PLPP2, PLPP3, PLPP4, PLPP5, PLPP6, PLPP7, PRELID3A, PRELID3B, SMIM11

Column: PCMR-32-564-s001.docx-4-ABHD18
Caption: of the 59 patients and their tumor characteristics are summarized in Supporting Information Table **S1**  Click here for additional data file
Genes (16): BBOF1, BORCS5, BORCS6, BORCS7, BORCS8, CCDC188, CCDC190, CCDC191, CFAP100, CFAP119, CFAP157, CFAP161, CFAP206, CFAP73, CFAP77, CRAMP1

Column: PCMR-32-564-s001.docx-4-PLPP1
Caption: of the 59 patients and their tumor characteristics are summarized in Supporting Information Table **S1**  Click here for additional data file
Genes (18): PLPP2, PLPP3, PLPP4, PLPP5, PLPP6, PLPP7, PLPPR1, PLPPR2, PLPPR3, PLPPR4, PLPPR5, PRAMEF13, PRAMEF18, PRAMEF27, PRAMEF33, PRELID3A, PRELID3B, PUM3

Column: PCMR-32-564-s001.docx-4-SNORD141B
Caption: of the 59 patients and their tumor characteristics are summarized in Supporting Information Table **S1**  Click here for additional data file
Genes (9): TBC1D3E, TBC1D3G, TBC1D3I, TMEM266, TMEM94, TRMO, USF3, WAPL, WDR97
